Paper: PMC4226881
Gene lists read by software from the paper's tables and supplementary files (Rummagene). Names were converted to human gene symbols, whatever the organism studied; row order is not kept.

Column: 13059_2014_489_MOESM3_ESM.xlsx-LAML-Gene; 13059_2014_489_MOESM3_ESM.xlsx-LAML-Gene_1
Genes (10): PTPN11 TET2 U2AF1 FLT3 RUNX1 IDH1 IDH2 TP53 DNMT3A NRAS

Column: 13059_2014_489_MOESM3_ESM.xlsx-BRCA-Gene; 13059_2014_489_MOESM3_ESM.xlsx-BRCA-Gene_1
Genes (18): KRAS ERBB2 BRWD1 CDC27 AKT1 TP53 KMT2C POMT2 FOXA1 TRMT2B SF3B1 SETD2 JAK2 CRYBG3 FGFR2 RERE ZNF415 PIK3CA

Column: 13059_2014_489_MOESM3_ESM.xlsx-COADREAD-Gene; 13059_2014_489_MOESM3_ESM.xlsx-COADREAD-Gene_1
Genes (20): BRAF FBXW7 ARHGEF18 ZNF596 NRAS KRAS PIK3CA SMAD4 CRYBG3 PTPN13 NCOA6 PI4KA ERBB3 BCR DMBT1 APC DPY19L1 TCF7L2 CDC27 TP53

Column: 13059_2014_489_MOESM3_ESM.xlsx-GBM-Gene; 13059_2014_489_MOESM3_ESM.xlsx-GBM-Gene_1
Genes (11): PIK3R1 PARG PTEN PIK3CA BRAF EZR IDH1 EGFR FLNA TP53 ZNF814

Column: 13059_2014_489_MOESM3_ESM.xlsx-LUSC-Gene; 13059_2014_489_MOESM3_ESM.xlsx-LUSC-Gene_1
Genes (5): ZNF567 NFE2L2 TP53 ZMYM2 PIK3CA

Column: 13059_2014_489_MOESM3_ESM.xlsx-UCEC-Gene
Genes (36): CCND1 KIF21A TP53 PTEN PPP2R1A PCSK5 NFYA CRYBG3 ABI1 NBEA OLFML2A FBXW7 MBD1 MTHFR PIK3CA CASKIN1 NFE2L2 ORC1 ING1 TRIM33 PARP9 KRAS CTNNB1 FERRY3 TAF1 SPOP RDX LIMK2 POLE TBC1D7 MIER1 PIEZO1 TAF4 NFATC1 LUZP1 PIK3R1

Column: 13059_2014_489_MOESM3_ESM.xlsx-UCEC-Gene_1
Genes (35): PIK3CA TAF1 TRIM33 KRAS TBC1D7 CRYBG3 FBXW7 KIF21A NFE2L2 MBD1 MIER1 ORC1 LUZP1 ABI1 LIMK2 FERRY3 MTHFR PARP9 PCSK5 PIK3R1 NFYA CASKIN1 CCND1 RDX SPOP POLE CTNNB1 ING1 NBEA TP53 PIEZO1 PPP2R1A PTEN TAF4 OLFML2A

Column: 13059_2014_489_MOESM2_ESM.xlsx-cancer_gene_census_12042013_mis-Symbol
Genes (177): STAT5B BUB1B CIC ZRSR2 MPL ERBB2 CDKN2A TSHR MAP2K1 CDH1 IDH1 XPC TRAF7 STK11 NF1 BCL6 PDGFRA EGFR TSC2 NT5C2 GNAQ CDK12 PTEN ARHGAP26 NOTCH2 PTCH1 BRCA1 SMO CD79B KDM6A BMPR1A FAS KDR WAS APC PHOX2B BIRC3 KLF4 MEN1 CDC73 CEBPA JAK1 CDK4 TNFAIP3 GNA11 MYD88 PRKAR1A ERCC2 BLM TP53 DAXX GATA2 PIK3R1 JAK2 CBL MED12 RNF43 XPO1 SF3B1 NPM1 HRAS MUTYH CD79A MSH6 TNFRSF14 KLF6 SETBP1 MLH1 CNOT3 FANCE FANCF FANCD2 NFE2L2 PIK3CA FH CRLF2 ASXL1 KCNJ5 ERCC4 PTPN11 SDHB TENT5C CYLD KDM5C BCOR H3-3A WT1 FUBP1 SDHD AMER1 KRAS BAP1 ERCC3 HNF1A PHF6 CHEK2 FBXW7 EXT1 FBXO11 IL7R SMARCB1 KIT ARID2 MAP2K4 TSC1 CARD11 CTNNB1 ATRX WRN RAD21 CREBBP SOCS1 U2AF1 PALB2 BRIP1 NF2 SH2B3 JAK3 SRSF2 FOXL2 RET ERCC5 DDB2 FGFR3 RPL10 ATM DICER1 SMARCA4 PMS1 MSH2 KMT2C SUFU CBLB FANCC SMAD4 ARID1A XPA SDHC BRAF RAC1 FGFR2 MET FANCA BRCA2 GATA1 GNAS EXT2 SETD2 ECT2L AKT1 PRDM1 MAP2K2 PMS2 TET2 STAT3 H3C2 GATA3 NOTCH1 RPL5 PBRM1 RECQL4 PAX5 POT1 GPC3 PPP2R1A DNM2 VHL FANCG FLT3 ALK DNMT3A EP300 AXIN1 RB1 ABL1 NRAS EZH2

Column: 13059_2014_489_MOESM4_ESM.xlsx-LAML-Gene; 13059_2014_489_MOESM4_ESM.xlsx-LAML-Gene_1
Genes (11): NPM1 DNMT3A TP53 RUNX1 IDH2 NRAS CEBPA PTPN11 IDH1 TET2 ABTB1

Column: 13059_2014_489_MOESM4_ESM.xlsx-BRCA-Gene
Genes (106): CEP164 ASXL2 SETD2 DENND4B CRYBG3 ZNF608 NCOR2 FAR1 CCDC66 GIGYF2 MED12 RAI1 EML4 BAX TAB3 ADAMTS1 TCFL5 NOTCH1 TP53 SF3B1 EXT1 PIK3CA UEVLD RBMX RALY CTSA VEZF1 FGFR2 SLC38A10 TMEM63B ATP23 MET HLA-A PRKCSH MAP3K4 LURAP1L GATA3 RERE ERBB2 LSR USP36 ZNF415 DNAJC11 DDHD1 ZNF268 CRACD TMEM184A E2F4 ASPHD1 PABPC3 RBM23 SYNGR1 CDCP1 CBFB AXL UGT8 CDC50B THNSL2 BRCA1 MED15 DCP1B XPO5 PNPLA3 AKT1 IFI27 BCL6B DYNC2H1 TBX3 SLC22A14 PLK2 UBXN11 ZFP36L1 IGSF3 PHLDA1 ZNF384 SLC25A5 NCOA3 RPGR KRAS GPRIN1 MAP2K4 NR1H2 ATN1 ZFHX3 C12orf57 GLYR1 TICAM1 PIK3R1 RBM5 TRMT2B MEF2A HLA-B HDAC2 RBM12 BROX CHD3 SIL1 CDC42EP1 KEAP1 FIP1L1 POMT2 THAP11 CDC27 PLXNB2 SRRM2 CTU2

Column: 13059_2014_489_MOESM4_ESM.xlsx-BRCA-Gene_1
Genes (96): TMEM184A GATA3 CRYBG3 CTU2 FIP1L1 CBFB ADAMTS1 IFI27 HDAC2 HLA-B SYNGR1 ZNF608 UGT8 DENND4B CDC50B NCOR2 BRCA1 ZNF268 SLC25A5 DNAJC11 PLK2 PLXNB2 MED15 GLYR1 RBM5 PIK3R1 MAP3K4 DCP1B CTSA THAP11 NOTCH1 XPO5 BCL6B ZNF415 ZFP36L1 SIL1 PRKCSH SLC22A14 CHD3 RPGR TMEM63B MET MED12 E2F4 DDHD1 UEVLD RALY THNSL2 HLA-A GIGYF2 ATP23 SETD2 DYNC2H1 RBM23 VEZF1 AKT1 NR1H2 ATN1 KRAS TICAM1 ERBB2 KEAP1 TBX3 ZNF384 POMT2 EXT1 ZFHX3 SLC38A10 CDC42EP1 ASXL2 SF3B1 CEP164 RBMX MEF2A TRMT2B UBXN11 BAX EML4 IGSF3 PNPLA3 TAB3 CDC27 USP36 FGFR2 TP53 RBM12 FAR1 AXL PIK3CA ASPHD1 PABPC3 RAI1 CDCP1 RERE NCOA3 MAP2K4

Column: 13059_2014_489_MOESM4_ESM.xlsx-GBM-Gene
Genes (24): NAP1L5 KHDC4 INPPL1 EGFR KDM5A PIK3CA TP53 PODXL TRIOBP PIK3R1 CDC27 SLC5A3 OGDH PTEN NUFIP2 R3HDM2 IDH1 BRAF CNOT4 ZNF571 SRCAP PARG FLNA POLR1G

Column: 13059_2014_489_MOESM4_ESM.xlsx-GBM-Gene_1
Genes (23): POLR1G INPPL1 PARG R3HDM2 IDH1 TP53 ZNF571 PODXL SLC5A3 TRIOBP PIK3R1 KDM5A PTEN EGFR CDC27 FLNA PIK3CA SRCAP NAP1L5 CNOT4 BRAF OGDH KHDC4

Column: 13059_2014_489_MOESM4_ESM.xlsx-COADREAD-Gene
Genes (78): ACVR2A WDCP ACOT4 PCBP1 PPP6R1 CRTC1 APAF1 RAB40C DNMT3A LRRC8E IRX3 CNTNAP1 MBD4 PRR11 VEGFB UBXN11 ICA1 DPY19L1 ZBTB20 FBXW7 TCF20 KDM3A HNRNPF ZNF395 TCF7L2 APC NRAS PIK3CA MFN2 MSH3 PRDM2 SETD1B NOL7 HLA-B GIGYF1 EFHC1 ZMYND19 TGFBR2 SYNC BCR ING1 LZTS2 ZNF596 BTBD7 SEC63 CDC42EP1 KCTD20 HMMR ARID2 BCL6 GRB14 FOXN3 RHOT1 SFPQ ATR SGCB RAD50 PTPN12 SIX5 PYGO2 PNPLA6 C1RL TP53 GPRIN1 INF2 CCDC15 SMAD4 ARHGEF18 CDC27 ARHGAP5 BRAF ERBB3 CRYBG3 NCOA6 CASD1 MSH6 KRAS DMBT1

Column: 13059_2014_489_MOESM4_ESM.xlsx-COADREAD-Gene_1
Genes (71): PTPN12 MBD4 APAF1 ARHGEF18 HMMR ZMYND19 CDC42EP1 ATR ARHGAP5 CRYBG3 PNPLA6 VEGFB BTBD7 HNRNPF PRDM2 C1RL KDM3A IRX3 NRAS TP53 ING1 HLA-B RAD50 LZTS2 MSH6 RAB40C SYNC ICA1 APC DPY19L1 ARID2 INF2 ERBB3 ACVR2A FBXW7 MFN2 SMAD4 ZBTB20 PYGO2 LRRC8E ACOT4 BCL6 CDC27 DMBT1 BCR SETD1B EFHC1 GIGYF1 PPP6R1 BRAF RHOT1 TGFBR2 SIX5 NOL7 MSH3 FOXN3 PIK3CA SEC63 GRB14 TCF20 NCOA6 CASD1 ZNF596 SFPQ CRTC1 TCF7L2 KRAS SGCB UBXN11 PCBP1 CNTNAP1

Column: 13059_2014_489_MOESM4_ESM.xlsx-LUSC-Gene; 13059_2014_489_MOESM4_ESM.xlsx-LUSC-Gene_1
Genes (9): ZNF567 ZMYM2 ZCCHC3 TP53 NFE2L2 PIK3CA FBXW7 ZNF598 ATXN1

Column: 13059_2014_489_MOESM4_ESM.xlsx-OvCa-Gene; 13059_2014_489_MOESM4_ESM.xlsx-OvCa-Gene_1
Genes (5): CREBBP CDK12 CUL9 KLHL29 TP53

Column: 13059_2014_489_MOESM4_ESM.xlsx-UCEC-Gene
Genes (69): MTHFR RPL14 SETD1B LCMT2 DDX5 CSTF3 NHSL1 PIK3CA NFE2L2 TAF1 LSR NFYA CTNNB1 VPS35L ABI1 LIMK2 CAP2 PPP2R1A SLC20A1 RNF40 UBE3A RDX LUZP1 MKI67 MFGE8 CCND1 SECISBP2 KRAS MBD1 KIF21A NFATC1 CRYBG3 ZNF263 IL1RAP OLFML2A ARID1A ZNF384 LIMCH1 ING1 ORAI1 PARP9 MIER1 YY1 RERE ORC1 COPS4 TRIM33 PTEN PML FERRY3 CEP41 PIK3R1 CASKIN1 SPOP TBC1D7 CARD10 BCL6B IK CHD4 ZBTB47 NBEA TP53 EVPL PABIR1 RPL22 POLE SMG1 WDR13 RPS6KA2

Column: 13059_2014_489_MOESM4_ESM.xlsx-UCEC-Gene_1
Genes (64): LIMCH1 TP53 FERRY3 CRYBG3 CCND1 CTNNB1 POLE CHD4 PML LIMK2 MKI67 RPS6KA2 RPL14 BCL6B NBEA COPS4 SMG1 KRAS ARID1A ORC1 IK PIK3CA MBD1 LCMT2 DDX5 TAF1 SLC20A1 SECISBP2 RERE SETD1B CASKIN1 TRIM33 MTHFR PIK3R1 EVPL ABI1 KIF21A SPOP ZNF263 WDR13 PARP9 IL1RAP ZBTB47 ORAI1 PTEN CSTF3 MFGE8 RPL22 UBE3A CEP41 YY1 OLFML2A NFYA ZNF384 TBC1D7 PPP2R1A RNF40 LUZP1 CARD10 RDX CAP2 MIER1 NFE2L2 ING1
